Paper: PMC9883419
Source: Rummagene, which extracts columns of genes from supplementary tables. Genes are given as human symbols even where the study used another organism, and not in the table's order.

Column: CAM4-12-1572-s003.xls-LDEKVpQQ8-Table_S3_Correlation_analysis_of_BRD9-associated_genes_with_relative_coefficients
Caption: colon cancer development, we calculated the BRD9‐associated genes with the correlation coefficient >0.35 (Table **S3**)  Table S3  Click here for additional data file
Genes (926): AARS2, ABCA2, ABCC10, ABCF1, ABCF3, ABL1, ACAP3, ACCS, ACIN1, ACVR2B, ADCY6, AFDN, AGAP4, AGAP5, AGAP6, AKAP17A, AKAP8, AKAP8L, AKNA, ALAD, ALX3, AMBRA1, AMMECR1L, AMOTL2, ANAPC2, ANKDD1A, ANKH, ANKHD1, ANKMY1, ANKRD11, ANKRD13D, ANKRD23, ANKRD36, ANKS3, ANKZF1, APBB3, ARAP1, ARAP3, ARFGAP1, ARFGAP2, ARHGAP17, ARHGAP35, ARHGAP45, ARHGEF1, ARHGEF10L, ARID1A, ARID1B, ARID3A, ARID3B, ARIH2, ARMC5, ARVCF, ASB1, ASB16, ASB6, ATAD2B, ATAT1, ATF6B, ATG16L2, ATG2A, ATG4B, ATM, ATPSCKMT, ATR, ATRIP, ATXN1L, ATXN2L, ATXN7, ATXN7L2, ATXN7L3, AXIN1, BAG6, BAHD1, BANP, BAP1, BAZ2A, BCL9L, BDP1, BICDL2, BICRA, BIRC6, BLTP3A, BMS1, BOD1L1, BRAP, BRD1, BRD2, BRD3, BRD4, BRD8, BRF1, BRPF1, BTAF1, BTN2A1, C15orf62, C1orf159, C2CD3, C3orf62, C6orf47, CACTIN, CAD, CAMKK2, CAMSAP1, CAPN10, CBFA2T2, CBL, CC2D1B, CCDC12, CCDC142, CCDC159, CCDC191, CCDC66, CCDC9, CCDC93, CCM2, CCND1, CCNL1, CCNL2, CCS, CCT5, CDAN1, CDC37, CDK10, CDK11A, CDK11B, CDK5RAP2, CDK5RAP3, CDK9, CDV3, CELF1, CELSR1, CEMP1, CENPT, CEP164, CEP170B, CEP250, CEP290, CEP295, CEP63, CEP72, CFAP44, CHD2, CHD4, CHPF2, CHTF18, CHTOP, CIC, CLASP1, CLASRP, CLCN6, CLEC16A, CLK2, CLK3, CLK4, CLPTM1L, CLSTN3, CMTR1, CNOT12, CNTRL, COG7, CORO1A, CORO7, COX19, CPSF6, CPSF7, CRAMP1, CREBBP, CREBZF, CROCC, CRTC1, CRY2, CSAD, CSNK1E, CSNK1G2, CSRNP2, CTC1, CTTN, CUL7, CUL9, CWC22, CXXC1, CYTH2, DAB2IP, DAGLA, DAGLB, DAPK3, DAXX, DCAF1, DCAF15, DCTN1, DDX19A, DDX19B, DDX23, DDX41, DDX42, DDX46, DDX5, DDX51, DDX55, DDX6, DEF6, DENND4B, DGCR8, DGKD, DHX16, DHX30, DHX37, DHX38, DIP2A, DIS3L2, DLL4, DMAP1, DMWD, DNAH1, DNAJC14, DNAJC21, DNHD1, DNMT3A, DOCK6, DOT1L, DPF2, DPH7, DRC4, DROSHA, DTNBP1, DTX4, DVL3, E2F3, E4F1, EARS2, EDC4, EDRF1, EGFL8, EGLN2, EHBP1L1, EHMT1, EHMT2, EIF2B5, EIF3A, EIF3CL, EIF4G1, ELL, ELMOD3, ELP1, EME2, EML3, ENO3, EP400, EPC1, EPS8L2, ERCC3, ESRP2, EWSR1, EXOC3, EXOC7, EZH1, FAAP100, FAF2, FAM111A, FAM168B, FAM193A, FAM193B, FAM219B, FANCA, FBF1, FBH1, FBRSL1, FBXL19, FBXO31, FBXO42, FBXO46, FBXW2, FBXW7, FCHSD1, FCSK, FHIP1B, FHIP2B, FIZ1, FKBP15, FKRP, FLYWCH1, FNBP4, FOXJ3, FTSJ3, FUS, FZR1, GALNT2, GARRE1, GBA2, GCN1, GEMIN5, GEN1, GFOD2, GGA2, GGA3, GIGYF1, GIGYF2, GLG1, GNL1, GNL2, GOLGA3, GOLGA8B, GON4L, GORASP1, GPC2, GRIPAP1, GRK2, GRK6, GSE1, GTF3C1, H4C16, HARS1, HARS2, HAUS5, HCFC1, HDAC10, HDAC7, HDGFL2, HECTD4, HERC1, HGS, HIC2, HIF1AN, HIRIP3, HIVEP1, HMGXB3, HNF1A, HNRNPA2B1, HNRNPH1, HNRNPM, HNRNPU, HNRNPUL2, HOOK2, HP1BP3, ICE1, IFT122, IGHMBP2, IK, IKZF4, IL11RA, IL4R, ILF3, ING5, INPP5B, INPPL1, INTS11, INTS3, INTS4, IP6K2, IQSEC1, IRF3, IRGQ, ISY1, IWS1, JARID2, JRKL, KANSL3, KAT8, KATNIP, KDM1A, KDM2A, KDM2B, KDM3B, KDM4B, KDM5C, KDM8, KHDC4, KIAA0753, KIF2A, KIF7, KLC1, KLHDC4, KLHL36, KMT2A, KMT2C, KMT5A, KMT5C, KNTC1, KRI1, L3MBTL3, LAMA5, LARP1, LCAT, LDB1, LEMD2, LENG1, LENG8, LIMD1, LMBR1L, LOC728743, LRP1, LRSAM1, LSM11, LTBP3, LTO1, LUC7L, LUC7L3, LY6G5B, LZTS2, MACF1, MAD1L1, MADD, MAFK, MAML1, MAN2C1, MAP2K7, MAP3K14, MAP3K4, MAP4, MAP4K2, MAPK8IP3, MAPKBP1, MARF1, MARK2, MAST4, MAT2A, MATCAP1, MAU2, MBD1, MBD4, MBD5, MBTPS1, MCM3AP, MCM9, MDC1, MDN1, MED10, MED13L, MED17, MED22, MED26, METTL16, MGA, MGRN1, MICAL1, MICAL3, MIGA2, MLLT1, MLLT6, MNT, MOB3C, MOGS, MORC2, MPHOSPH8, MRNIP, MSANTD2, MSH5, MSL2, MTA2, MTHFSD, MTX3, MYH9, MYO10, MYO7A, MYO9B, MZF1, NAA40, NADK, NADSYN1, NASP, NAT10, NBEAL2, NBPF14, NBPF9, NCKAP5L, NCOR2, NDOR1, NDST2, NELFB, NES, NEURL4, NFATC2IP, NFATC3, NFKBID, NFKBIL1, NFRKB, NHERF2, NIPBL, NISCH, NKTR, NOD1, NOL8, NOP9, NOTCH1, NPFF, NPHP3, NPHP4, NR2C2, NRDC, NRDE2, NRF1, NRIP2, NSD1, NSUN2, NSUN6, NUMA1, NUP155, NUP210, NUP214, NUP62, NXF1, ODF2, OGA, OGFOD2, OPA3, ORAI2, OTUD3, OTULIN, OXSR1, PACS2, PAF1, PARD3B, PASK, PBX2, PCF11, PCNT, PCNX3, PDCD11, PGBD2, PGS1, PHF2, PHRF1, PIAS4, PIDD1, PIEZO1, PIK3C2B, PIK3R1, PIK3R4, PIKFYVE, PILRB, PITPNM2, PKD1, PLA2G15, PLCB2, PLCXD2, PLEKHG3, PLEKHG5, PLEKHM2, PLXNA1, PLXNB1, PMS2, PNISR, POFUT2, POGZ, POLE, POLL, POLM, POLR1A, POLR3A, POLR3E, PPAN, PPIL2, PPM1G, PPP1R12C, PPP1R26, PPP1R9B, PPP6R1, PPP6R2, PPP6R3, PPRC1, PPT2, PPWD1, PRDM10, PRDM11, PRDM15, PRDM2, PRDM4, PRKCSH, PRKRIP1, PRMT7, PRP4K, PRPF19, PRPF38B, PRR12, PRR3, PRRC2A, PRRC2B, PTPN23, PUS1, PVR, PVRIG, PWP2, QRICH1, QSOX2, QTRT2, R3HCC1L, RAB24, RABEP2, RABL6, RAD9A, RAF1, RAI1, RALGDS, RANBP10, RANBP3, RAPGEF1, RASA2, RBBP6, RBM10, RBM12B, RBM15B, RBM17, RBM19, RBM25, RBM33, RBM5, RBM6, RCC2, RECQL5, REV1, REXO1, REXO4, RFX1, RGL2, RGS12, RHOT2, RICTOR, RIMOC1, RING1, RMND5B, RNF121, RNF166, RNF169, RNF214, RNF216, RNF31, RNF40, RNF44, RPS6KA4, RSF1, RSRC2, RTKN, RUBCN, RUFY1, RXRB, S100PBP, SAFB, SAFB2, SART1, SART3, SBF1, SCAF1, SEC24C, SEC31B, SEMA4C, SENP2, SETD1A, SETD1B, SETD2, SETD5, SETDB1, SETX, SF1, SF3B1, SF3B2, SFPQ, SFSWAP, SH2B1, SH3BP2, SIK2, SIK3, SIN3B, SIPA1, SKI, SKIC2, SLC12A7, SLC25A25, SLC25A27, SLC26A1, SLC38A10, SLC7A6, SLC7A6OS, SLC8B1, SLTM, SLX4, SMARCA4, SMARCC2, SMG1, SMG5, SMPD4, SNAPC4, SNRNP200, SNRNP70, SNX30, SPATA13, SPEN, SPG7, SPIRE2, SPOUT1, SPPL2B, SPRN, SPSB3, SPTAN1, SPTBN2, SRCAP, SREK1, SRRM2, SRRM5, SRRT, SRSF4, STK10, STK11, STK11IP, STK25, STRIP1, STRN4, STX4, SUGP1, SUGP2, SUPT5H, SUPT6H, SUPT7L, SURF6, SYMPK, SYNGAP1, SYVN1, SZT2, TADA3, TAF1C, TAF6L, TAOK2, TARDBP, TARS1, TAS2R20, TASOR2, TATDN2, TBC1D13, TBC1D17, TBC1D2B, TBC1D9B, TCERG1, TCF20, TCF25, TCF3, TCHP, TCOF1, TELO2, TENT4A, TEPSIN, TERF2, TET3, TFCP2, THADA, TJAP1, TMEM120B, TMEM184A, TMEM234, TMEM250, TMEM259, TMEM86B, TNFRSF25, TNPO2, TNRC6A, TNRC6C, TOE1, TOP2B, TOP3B, TP53BP1, TPCN1, TPR, TRAF1, TRAF2, TRIM26, TRIM39, TRIM41, TRIM44, TRIM52, TRIM56, TRIM66, TRIO, TRMT10B, TSC1, TSC2, TSSC4, TTC17, TTC21A, TTC31, TTF1, TTLL3, TTLL4, TUBGCP6, TUT1, TXLNA, TYK2, U2SURP, UBE3B, UBN1, UBN2, UBTF, UBXN1, UBXN11, UHRF2, UIMC1, ULK1, UNKL, UPF1, UPF2, URB1, USP19, USP20, USP34, USP35, USP4, USP47, UTP3, UVRAG, VGLL4, VPS39, WDR24, WDR27, WDR37, WDR46, WDR59, WDR6, WDR70, WDR73, WDR82, WDR90, WHR1, XAB2, XPC, XPO6, XRCC1, YEATS2, YJU2B, YTHDC1, ZBTB12, ZBTB17, ZBTB22, ZBTB24, ZBTB3, ZBTB34, ZBTB35, ZBTB39, ZBTB40, ZBTB43, ZBTB48, ZBTB49, ZC3H11A, ZC3H13, ZC3H18, ZC3H4, ZC3H7A, ZCCHC8, ZDHHC17, ZFC3H1, ZFHX3, ZFP62, ZFTA, ZFYVE26, ZGPAT, ZKSCAN8, ZMAT2, ZMIZ2, ZNF142, ZNF160, ZNF17, ZNF197, ZNF202, ZNF205, ZNF212, ZNF224, ZNF23, ZNF234, ZNF236, ZNF248, ZNF276, ZNF282, ZNF283, ZNF284, ZNF317, ZNF324, ZNF333, ZNF335, ZNF33A, ZNF341, ZNF346, ZNF354B, ZNF37A, ZNF384, ZNF397, ZNF407, ZNF408, ZNF44, ZNF445, ZNF500, ZNF507, ZNF513, ZNF514, ZNF526, ZNF587, ZNF589, ZNF592, ZNF594, ZNF598, ZNF621, ZNF622, ZNF628, ZNF629, ZNF638, ZNF641, ZNF646, ZNF668, ZNF692, ZNF700, ZNF710, ZNF740, ZNF746, ZNF76, ZNF766, ZNF777, ZNF778, ZNF782, ZNF786, ZNF79, ZNF8, ZNF84, ZNF841, ZNF860, ZRSR2, ZSCAN2, ZSCAN20, ZSCAN30, ZSCAN9, ZSWIM8, ZXDC

Column: CAM4-12-1572-s002.xls-univariateCox-Table_S2_Identification_of_essential_epigenetic_regulators_in_COAD
Caption: list of 42 hazard epigenetic factors with p < 0.05 (Figure 1A and Table **S2**)  Table S2  Click here for additional data file
Genes (662): AANAT, ADO, ADORA1, ADORA2A, ADORA2B, AIRE, AKAP1, ALG10B, ALG13, ALKBH1, ALKBH2, ALKBH3, ANGPT2, APC, AREG, ARG1, ARG2, ARID1A, ARID1B, ARID2, ARID4A, ARID4B, ARNT, ARNT2, ARRB1, ASF1A, ASF1B, ASH1L, ASH2L, ASPNAT, ASXL1, ASXL2, ASXL3, ASZ1, ATAD2, ATAD2B, ATF7IP, ATP6V0C, ATRX, AURKA, AURKB, AURKC, B2M, BAHCC1, BAHD1, BAZ1A, BAZ1B, BAZ2A, BAZ2B, BCOR, BMI1, BPTF, BRAF, BRCA1, BRCA2, BRD1, BRD2, BRD3, BRD4, BRD7, BRD8, BRD9, BRDT, BRPF1, BRPF3, BRWD1, BRWD3, BTG3, BTLA, CAPRIN2, CARM1, CBX1, CBX2, CBX3, CBX4, CBX5, CBX6, CBX7, CBX8, CCL17, CCL2, CCL5, CCNT1, CCNT2, CCR4, CD27, CD274, CD276, CD28, CD4, CD40, CD40LG, CD70, CD74, CD80, CD86, CD8A, CDC5L, CDC73, CDK9, CDYL, CDYL2, CECR2, CHAF1A, CHAF1B, CHD1, CHD1L, CHD2, CHD3, CHD4, CHD5, CHD6, CHD7, CHD8, CHD9, CHMP1B, CHMP2A, CHMP4B, CHMP4C, CHMP5, CHRAC1, CIITA, CLOCK, CREBBP, CSF2, CSF3, CTCF, CTCFL, CTLA4, CTNNB1, CXCL10, CXCL12, CXCR4, CXXC1, DEAF1, DICER1, DIDO1, DIMT1, DMAP1, DMTF1, DNAJC1, DNAJC2, DNMT1, DNMT3A, DNMT3B, DNMT3L, DOT1L, DPEP1, DPEP2, DPEP3, DPF1, DPF2, DPF3, DSCAM, DXO, EDNRB, EED, EGFR, EHMT1, EHMT2, EIF3A, EIF3B, EIF6, ELP3, ENG, ENTPD1, EP300, EP400, EPAS1, EPC1, EPC2, EREG, EZH1, EZH2, FBXL19, FBXO11, FBXW7, FLT1, FLT4, FOS, FOXP3, FTO, FXYD1, G2E3, GATAD2A, GFI1B, GLYR1, GMEB1, GMEB2, GRHL1, GRN, GTF3C4, HAT1, HAVCR2, HDAC1, HDAC10, HDAC11, HDAC2, HDAC3, HDAC4, HDAC5, HDAC6, HDAC7, HDAC8, HDAC9, HDGF, HDGFL1, HELLS, HEMK1, HIF1A, HIF1AN, HIF3A, HIRA, HLTF, HMG20B, HMGA1, HMGN3, HMGN5, HR, HSPBAP1, HUWE1, HYAL1, ICOS, IDO1, IDO2, IL10, IL12A, IL13, IL17A, IL2, IL4, IL6, ING1, ING2, ING3, ING4, ING5, INO80, INTS12, IRF4, JADE1, JADE2, JADE3, JAK1, JAK2, JAK3, JARID2, JMJD1C, JMJD4, JMJD6, JMJD7, JMJD8, JUN, KALRN, KAT2A, KAT2B, KAT5, KAT6A, KAT6B, KAT7, KAT8, KDM1A, KDM1B, KDM2A, KDM2B, KDM3A, KDM3B, KDM4A, KDM4B, KDM4C, KDM4D, KDM5A, KDM5B, KDM5C, KDM5D, KDM6A, KDM6B, KDM7A, KDM8, KDR, KIF11, KIR3DL1, KIR3DL2, KLRK1, KMT2A, KMT2B, KMT2C, KMT2D, KMT2E, KRAS, L3MBTL1, L3MBTL2, L3MBTL3, L3MBTL4, LAG3, LBR, LEF1, LGALS9, LRP5, LRP6, LTBR, MAEL, MAP2K1, MAP2K2, MAP3K12, MAP3K7, MAPK1, MAPK3, MBD1, MBD2, MBD3, MBD4, MBD5, MBD6, MBTD1, MEAF6, MECOM, MECP2, MEN1, MFGE8, MGMT, MIDEAS, MIER1, MIER2, MIER3, MIS18BP1, MLLT1, MLLT10, MLLT3, MLLT6, MMP9, MORF4L1, MPHOSPH8, MR1, MRGBP, MSH6, MSL3, MTA1, MTA2, MTA3, MTF2, MYB, MYBL1, MYBL2, MYC, MYSM1, NAA60, NAP1L1, NAP1L2, NAP1L3, NAP1L4, NAP1L5, NAT10, NAT14, NAT8, NAT9, NCOA3, NCOR1, NCOR2, NELFA, NF1, NF2, NFE2L2, NFKB1, NFKB2, NFS1, NHS, NKX2-1, NOC4L, NOS2, NPM1, NPTXR, NSD1, NT5E, ORC1, PADI4, PAX5, PAXIP1, PBRM1, PCGF1, PCGF2, PCGF5, PCGF6, PDCD1, PDCD1LG2, PGLS, PHB1, PHC1, PHC2, PHC3, PHF1, PHF10, PHF12, PHF13, PHF14, PHF19, PHF2, PHF20, PHF20L1, PHF21A, PHF21B, PHF23, PHF3, PHF6, PHF7, PHF8, PHIP, PHRF1, PICK1, PIWIL2, PIWIL4, PLK1, PML, PMP22, POLR2B, POLR2D, PPARGC1A, PRDM1, PRDM10, PRDM11, PRDM12, PRDM13, PRDM14, PRDM15, PRDM16, PRDM2, PRDM4, PRDM5, PRDM6, PRDM8, PRDM9, PRKAA1, PRKAA2, PRKAB1, PRKAB2, PRMT1, PRMT2, PRMT3, PRMT5, PRMT6, PRMT7, PRMT8, PROC, PRPF19, PRR14, PSMA3, PSMB10, PSMB8, PSMB9, PSMD1, PTEN, PTGER2, PTGER3, PTPRC, PWWP2A, PWWP2B, PYGO1, PYGO2, RAB33B, RAE1, RAI1, RB1, RBBP4, RBBP5, RBBP7, RBM14, RBX1, RCC1, RCOR1, RCOR2, RCOR3, REL, RELA, RELB, RERE, RING1, RNASE12, RNF17, RNF2, RNF20, RNF40, RPL23A, RPL32, RPL7, RPL7A, RPL9, RPS17, RPS19, RPS6KA5, RPS7, RSF1, RUVBL1, RUVBL2, SAP130, SAP18, SAT1, SATB1, SATB2, SATL1, SCMH1, SCML2, SENP3, SET, SETD1A, SETD1B, SETD2, SETD3, SETD4, SETD5, SETD6, SETD7, SETDB1, SETDB2, SETMAR, SF3B3, SFMBT1, SFMBT2, SHPRH, SIN3A, SIN3B, SIRT1, SIRT2, SIRT3, SIRT4, SIRT5, SIRT6, SIRT7, SLC25A15, SLC26A1, SLC38A1, SMAD1, SMAD2, SMAD3, SMAD4, SMAD6, SMAD7, SMARCA1, SMARCA2, SMARCA4, SMARCA5, SMARCAD1, SMARCAL1, SMARCB1, SMARCC1, SMARCC2, SMARCD1, SMARCD2, SMARCD3, SMARCE1, SMC1A, SMC1B, SMC2, SMC3, SMC4, SMCHD1, SMN1, SMNDC1, SMYD1, SMYD2, SMYD3, SMYD4, SMYD5, SNAI1, SNAPC4, SND1, SOCS6, SP100, SP110, SP140, STAT1, STAT2, STAT3, STAT4, STAT5A, STAT5B, STAT6, STK11, STK31, SUDS3, SUPT7L, SUV39H1, SUV39H2, SUZ12, TADA1, TADA2A, TADA2B, TADA3, TAF1, TAF10, TAF12, TAF3, TAF5, TAF5L, TAF6L, TAF8, TAF9, TAP1, TAP2, TAPBP, TCF19, TCF20, TCF3, TCF7L1, TDO2, TDRD1, TDRD12, TDRD3, TDRD5, TDRD6, TDRD7, TDRD9, TDRKH, TERF1, TERF2, TET1, TGFB1, TGFB2, TGFB3, THBS1, TINAGL1, TNFRSF14, TNFRSF4, TNFRSF9, TNFSF4, TNFSF9, TNRC18, TRAF7, TRDMT1, TRERF1, TRIM24, TRIM28, TRIM33, TRIM66, TSC1, TSC2, TTF1, TYW5, UBE2A, UBE2B, UBE2E1, UBE2I, UBE2N, UBE2V1, UBR7, UHRF1, UHRF2, USP22, UTY, VDAC1, VEGFA, VEGFB, VEGFC, VHL, VTCN1, WNK1, WT1, YEATS2, YEATS4, ZCWPW1, ZFP57, ZMYND11, ZMYND8
